Paper: PMC7141958
Source: Rummagene, which extracts columns of genes from supplementary tables. Genes are given as human symbols even where the study used another organism, and not in the table's order.

Column: NIHMS1539056-supplement-2.xlsx-Supplementary_Table_6-Supplementary_Table_6_Coexistence_of_U1_and_U11_snRNA_mutations_with_other_somatic_events_n_109
Caption: genes in 10 out of 114 cases (8.8%) (Fig. 1a; Extended Data Fig. 1; **Supplementary Table 1**)
Genes (23): BCOR, CDKN2A, CREBBP, DDX3X, FBXW7, GLI2, GSE1, KMT2C, KMT2D, LDB1, LHX1, MYCN, PAX6, PIK3CA, PPM1D, PRKAR1A, PTCH1, SMO, SUFU, TCF4, TP53, UBE2D2, ZIC1

Column: NIHMS1539056-supplement-2.xlsx-Supplementary_Table_13-Unnamed_1
Caption: genes in 10 out of 114 cases (8.8%) (Fig. 1a; Extended Data Fig. 1; **Supplementary Table 1**)
Genes (299): AAMDC, AARSD1, ACADVL, ADK, ADRM1, AFTPH, AGAP3, AIMP1, AKAP9, AKIP1, ALG3, ALKBH2, ANAPC11, AP1B1, ARF3, ARID4A, ARL14EP, ARL6IP4, ARMC10, ARMC6, ASNS, ASXL1, ATIC, ATOX1, ATP5MF, ATP5MG, ATP5MK, ATXN2L, AURKAIP1, B9D1, BABAM2, BAZ2B, BCAS3, BCL7C, BDP1, BMP7, BRD10, BTBD2, C1orf52, C1orf54, C20orf96, C22orf39, C9orf85, CCDC18, CCDC59, CCT2, CDC45, CDK11A, CDKN2A, CENPK, CFAP119, CHD1, CKB, CNBP, CNIH4, COX7B, CSNK1E, CSNK1G3, CSNK2B, CTDNEP1, CWC15, DBNL, DCXR, DDOST, DDX39A, DLGAP5, DNAJC21, DNAJC7, DXO, EDC4, EDF1, EEF1D, EFHD2, EIF1, EIF2B3, EIF3C, EIF3D, EIF3E, EIF3H, EIF3L, EIF4A1, EIF4G1, EIF5B, EMC2, EMG1, EMP3, ENKD1, ENTR1, EPN1, EPRS1, ERCC8, EXOSC10, EXOSC9, FAM133B, FAM204A, FAM219B, FAM229B, FANCI, FASTK, FASTKD3, FBXL5, FLAD1, FLNA, GATD1, GOLGA3, GOLGA4, GPBP1, GPS2, GRHPR, GTF3A, GUK1, GYPC, HAX1, HDDC2, HM13, HMGB2, HMGN1, HMGXB4, HNRNPA2B1, HNRNPD, HNRNPDL, HNRNPH1, HNRNPL, HNRNPUL1, HOXD11, IDH3B, IFI27L1, INSIG1, ISG15, ISOC2, KIF22, KIFC1, KRTCAP2, LARP1B, LRPPRC, LRRC23, LUC7L, LUC7L3, MAGED2, MARCHF9, MARK2, MAZ, MED15, METAP2, MLF1, MORF4L2, MRPL18, MRPL37, MRPL4, MRPL52, MRPL55, MTMR14, MVB12A, MVD, MYG1, MYL6, MYL6B, NCLN, NCOR2, NDFIP2, NDUFA1, NDUFAF5, NDUFB2, NDUFB6, NDUFS8, NELFCD, NFU1, NFYC, NKIRAS1, NMT1, NOAZFP, NOLC1, NPRL2, NT5C3B, NT5DC2, NTPCR, NUDC, NUDT1, NUDT5, NUP88, NUSAP1, NVL, ODF2L, PABPC1, PABPC4, PABPN1, PARD3, PARL, PCLAF, PDCD5, PHF20, PHYHD1, PIGP, PIGT, PLCXD1, POLB, PPAN, PPDPF, PPIG, PPIH, PPP1R7, PQBP1, PRC1, PRCC, PREP, PRPF3, PRPF6, PRR14, PSMB3, PTDSS2, PTP4A2, RAC1, RBFOX2, RBM23, RBM34, RBMX, RBPJ, REPS1, RFC4, RFXANK, RNF19B, RPF2, RPL15, RPL17, RPL24, RPL3, RPL31, RPL36, RPS26, RPS3A, RPS5, RPS9, RSBN1L, SAE1, SCYL1, SF3A3, SH2B1, SIKE1, SLC25A1, SLC25A6, SLC4A1AP, SLIT2, SLTM, SMC4, SMC5, SMTN, SNRNP35, SNRPA, SRP72, SRRM1, SRRM2, SRRT, SRSF11, SRSF7, STK32C, STX8, SUB1, SUMO1, SUN1, SUPT4H1, SYNGR2, TBCA, TBXAS1, TCF3, TEX264, THRAP3, TIMM17B, TM7SF2, TMEM50A, TMEM59, TNRC6A, TOP1, TPP2, TPR, TPT1, TRA2B, TRABD, TRIM33, TRO, TUBE1, TUSC3, TXNL1, U2AF1L4, U2SURP, UBE2C, UBE2L3, UBE2M, UBXN1, UCHL1, UPF3B, UXT, WDR73, WDR74, WHRN, YBX3, YTHDF2, ZNHIT3, ZRSR2, ZSWIM8

Column: NIHMS1539056-supplement-2.xlsx-Supplementary_Table_16-Unnamed_1
Caption: genes in 10 out of 114 cases (8.8%) (Fig. 1a; Extended Data Fig. 1; **Supplementary Table 1**)
Genes (299): ABCB6, ABHD11, ABTB1, ACAD9, ADCY6, AFTPH, AGPAT4, ALKBH2, AMDHD2, ANKRD13B, AP5Z1, APBB3, ARAP3, ARHGAP21, ARL6IP4, ARMCX6, ARRDC1, ASIC3, ATG4D, ATP1A3, ATP5F1D, ATR, ATXN7L2, AUP1, B4GALT3, BCL2L11, BDH2, BICD2, C1orf159, C1orf174, C1orf35, C9orf72, CANT1, CAPRIN2, CARS1, CC2D1B, CCDC120, CCDC159, CCHCR1, CCNDBP1, CD46, CDC37, CDC42SE1, CDK20, CELF2, CELF3, CENPT, CFAP119, CFAP298, CHD2, CIRBP, CLK3, CLK4, CNBP, CNNM3, COG4, COMMD3, COMMD4, COPS5, COQ6, CPSF7, CRACR2B, CREB3L4, CXXC1, CXorf38, DDIT3, DENND4B, DET1, DGAT1, DHX57, DNAJC4, DTX3, DUS1L, DVL2, DXO, EBF4, EFTUD2, EGFL8, EIF2B5, ELMOD3, EWSR1, EXOSC8, FADS3, FAHD2A, FAM131B, FAM135A, FASTK, FCGRT, FHIP2B, FMNL1, FTSJ1, FXYD6, GALT, GDPD3, GLYR1, GMPPA, GNPTG, GSS, GSTK1, GTF2H4, GTPBP3, HAGHL, HDAC6, HDAC7, HECTD3, HEMK2, HEXD, HLA-A, HLA-C, HMBS, HMGN1, HNRNPH1, HNRNPH3, HPS4, HSF4, HYI, IDH3A, IDI1, IL17RB, ILF3, IMP4, ITPRID2, JUP, KIAA1217, KIF18B, KMT2C, LSS, LYPLA2, MAGOHB, MAMDC4, MAN2C1, MAP7D1, MAPKBP1, MBD6, MCM7, MCOLN1, MED22, METTL17, METTL2B, MIB2, MLST8, MOK, MOV10, MRNIP, MRPL52, MRPL55, MXRA8, MYO9B, NAA40, NAGK, NAPEPLD, NDRG2, NDRG4, NDUFAF7, NDUFS2, NELFCD, NELFE, NEURL4, NICN1, NIT2, NKTR, NME3, NOL3, NPC1, NPHP4, NPRL2, NR2C2, NRBP2, NSD1, NUBP2, NUDT22, NUMA1, OXA1L, P3H1, PAX6, PDE4DIP, PDIA2, PEX1, PGAP2, PHYHD1, PI4KA, PIANP, PIDD1, PILRB, PISD, POLR2G, POMT2, POR, PORCN, PPFIA4, PPME1, PPP2R3B, PPP4C, PRP4K, PRPF39, PSRC1, PTCD3, PTK7, QRICH1, RAB4B, RABGGTA, RASSF4, RASSF7, RBM25, RBM3, RBM39, REPS1, REX1BD, RGS1, RHOT2, RIOK3, RMND5B, RMP64, RPAIN, RPAP1, RPGR, RPL10A, RSRC2, RSRP1, SCHIP1, SEC14L1, SEC24C, SEC31B, SELENBP1, SGK1, SIPA1L1, SIRT7, SKIC2, SLC25A14, SLC25A39, SLC29A1, SLC2A3, SLC37A4, SLC75A1, SMARCC2, SNAP23, SNRPA1, SNX32, SOD2, SPIN2B, SPSB3, SRRM1, SRSF7, SSR2, STARD3, STARD3NL, SUGP2, SUN1, TAF15, TAF1C, TCF3, THOC1, TLE2, TM7SF2, TMEM161A, TMEM208, TMEM218, TMEM234, TMEM259, TMEM41B, TMEM91, TNFRSF14, TNFRSF25, TOP3B, TOX4, TPCN1, TPM2, TRABD, TRAPPC6B, TRIM45, TRMT1, TRMT13, TRO, TSLIG2, TSPAN17, TTC14, TTC31, TUBGCP6, U2AF1L4, ULK3, USP14, VPS28, WBP1, WDR6, WDR73, WDR83, YJU2B, YPEL4, ZBED11, ZBTB21, ZFYVE26, ZMIZ2, ZNF160, ZNF232, ZNF333, ZNF653, ZNF655, ZNF692, ZSWIM7

Column: NIHMS1539056-supplement-2.xlsx-Supplementary_Table_17-Unnamed_1
Caption: genes in 10 out of 114 cases (8.8%) (Fig. 1a; Extended Data Fig. 1; **Supplementary Table 1**)
Genes (1003): AASDH, AASS, ABCA8, ABCB8, ABCC4, ABHD17B, ABR, ACAD10, ACAD9, ACER2, ACHE, ACOX2, ACOX3, ACTR8, ACYP2, ADAM23, ADAMTS13, ADAMTS6, ADAR, ADARB1, ADAT2, ADCYAP1, ADGRD2, AEBP1, AFDN, AGFG2, AGK, AGO3, AKT2, ALDH1B1, ALG14, AMMECR1L, AMZ2, ANAPC7, ANK1, ANK3, ANKRD26, ANKRD28, ANKRD44, ANKS1A, ANKS6, AOPEP, AP3B2, APBA1, APOM, APPL2, ARAF, ARAP3, ARB2A, ARHGAP23, ARHGAP42, ARHGEF26, ARHGEF3, ARHGEF7, ARL15, ARL17B, ARMC2, ARMC9, ASPSCR1, ASTN1, ATAD3B, ATCAY, ATG14, ATG9B, ATOSB, ATP10D, ATP2A3, ATP2B2, ATP2C1, ATP6V0A1, ATP7A, AUH, AVL9, AXIN2, B3GAT1, B4GALNT1, BACH1, BAIAP2L2, BANP, BCAT2, BCHE, BCL2L1, BCL3, BCLAF3, BCOR, BCORL1, BEGAIN, BEND6, BEND7, BEX1, BLTP3B, BLVRA, BRD10, BTBD2, BTG3, BTN2A1, C12orf43, C16orf95, C1QL1, C1orf159, C2CD3, C2orf76, C4orf33, C6orf62, C8orf76, C8orf82, CA4, CACNA1D, CACNA2D2, CACNG4, CADM1, CAMK2B, CAND1, CAPN15, CAPN3, CAPS2, CARMIL3, CASD1, CATSPERE, CBARP, CBR4, CBX2, CCDC12, CCDC122, CCDC141, CCDC154, CCDC169, CCDC171, CCDC57, CCDC93, CCNB3, CCND2, CCSER1, CCT6B, CD46, CD47, CDH22, CDH4, CDK20, CDK5, CDKAL1, CDKL5, CDNF, CDYL, CELSR3, CEP112, CEP164, CEP170B, CERS5, CFAP298, CFAP44, CFAP61, CFI, CGGBP1, CHAF1A, CHD3, CHD4, CHM, CHODL, CHRNA7, CHST7, CISD2, CITED1, CLASP2, CLCN5, CLDN11, CLEC16A, CLGN, CLIP1, CLIP2, CLSTN1, CLVS1, CLYBL, CNIH3, CNN3, CNNM4, CNOT10, CNTLN, CNTN2, COA1, COG5, COG7, COL20A1, COL4A5, COLQ, COXFA4L2, CPAMD8, CPLANE1, CPLX1, CPNE2, CPXM1, CPZ, CRAMP1, CRIP2, CROCC, CRTAC1, CRTAM, CRYAB, CSDC2, CSK, CSNK1G3, CSTF1, CSTF2, CTDSPL2, CTIF, CTNNBL1, CWC27, CYFIP2, CYP26B1, D2HGDH, DAB2IP, DAGLA, DBNDD1, DCAF5, DCAKD, DCC, DCT, DDA1, DDRGK1, DDX11, DDX50, DDX54, DEAF1, DENND4A, DENND5B, DESI2, DHODH, DHX34, DHX57, DHX8, DIP2A, DIP2C, DIS3L2, DISP3, DIXDC1, DLG3, DLGAP3, DLX5, DMTF1, DMWD, DNAH2, DNAJC13, DNMT3A, DOCK4, DOT1L, DPY19L3, DRC8, DSTYK, DTNA, DTX3, DUS1L, DUS2, DUSP8, EDA2R, EDEM1, EDF1, EEF1AKMT1, EEF1AKMT2, EEFSEC, EFHB, EHBP1, EIF3I, EIF4EBP1, EIF4G1, EIF4G3, ELAPOR2, ELOVL6, ELP1, ELP4, EML2, EML6, ENGASE, ENOPH1, ENOX1, ENPP5, ENSA, ENTPD5, EP400, EPB41L1, EPB41L2, EPB41L4A, EPHA2, EPRS1, ERC1, ERCC5, ESRRG, ESYT1, EVC, EXOC6, FAM120C, FAM193A, FAM20C, FAM217B, FAM222B, FAM241B, FAM32A, FANCC, FAP, FAR2, FAXC, FAXDC2, FBXL4, FBXL7, FBXO4, FBXO41, FBXW4, FGL2, FHIP2B, FKTN, FLNA, FLNB, FMC1-LUC7L2, FMNL2, FNBP1, FOCAD, FOXO3, FRMD4A, FRMD4B, FRZB, FSCN1, FZR1, GABBR2, GABRA2, GAL3ST4, GALNT13, GALNT9, GATAD2B, GATD3, GCC2, GCFC2, GCK, GCN1, GCNT2, GDAP1, GEMIN7, GGT1, GID8, GLB1L2, GLI2, GLOD4, GMPR, GNB3, GNG4, GNPTAB, GOLGA4, GOLGA8A, GOLM2, GPATCH1, GPBP1L1, GPR137B, GPR161, GPR35, GPR68, GPT2, GRIK5, GSE1, H2BC12, H3-3A, H6PD, HABP4, HACD1, HACD2, HBP1, HBS1L, HCRTR2, HDAC5, HDAC6, HDHD2, HEATR6, HECW1, HEG1, HELZ, HEMK1, HERC1, HEY2, HIBADH, HIKESHI, HIPK3, HIRA, HIVEP3, HMGB1, HMOX2, HPCA, HPS4, HS6ST1, HSD11B2, HSF4, IBTK, ICE1, IFT122, IGDCC3, IGF1R, IGSF9, IGSF9B, IKBKB, IKBKE, IKZF5, IMMP2L, IMPA1, ING5, INPPL1, INSR, INTS9, INVS, IRAK3, IRS2, IRX5, ITGBL1, IVD, JMJD1C, KALRN, KAT2B, KATNIP, KBTBD11, KCNH2, KCNH7, KCNT1, KCP, KCTD7, KCTD9, KDM3A, KDM4B, KHDC1, KICS2, KIF16B, KIF19, KIF3B, KIFAP3, KIFC1, KLF12, KLF16, KLHL13, KMT5C, KRTCAP3, LASP1, LETM1, LETMD1, LHFPL2, LHPP, LHX4, LHX8, LIAT1, LIMD1, LIMK2, LMBRD1, LPCAT3, LPXN, LRP12, LRPPRC, LRRC1, LRRC8B, LRRFIP1, LRSAM1, LSMEM2, LTN1, LYRM1, LYST, LZTS2, MAD2L2, MAGI2, MAN2A1, MAP2K2, MAP2K6, MAPK4, MAPK6, MAPRE1, MARF1, MARK2, MARK3, MAST1, MAST2, MAST4, MAU2, MBD1, MCC, MCOLN1, MDC1, MED1, MEMO1, MFN1, MGAT3, MGME1, MGST1, MGST2, MICAL3, MICOS13, MINDY2, MINK1, MKKS, MLLT6, MMUT, MORC4, MOSPD3, MPND, MRAP2, MRAS, MRE11, MROH1, MRPL4, MRPL42, MRPS14, MRPS7, MRTFB, MSRA, MSRB2, MTBP, MTMR12, MTMR7, MTOR, MTRF1L, MTRR, MVD, MVP, MYBL2, MYCBPAP, MYEF2, MYH10, MYO16, MYO6, MYO7B, MYOZ3, MYT1, MZT2A, NAF1, NALF1, NALF2, NAV2, NCAPG2, NCBP1, NCK2, NDFIP2, NDRG1, NDST1, NEMP1, NFASC, NFATC1, NFIX, NFRKB, NHLH2, NHSL2, NICN1, NINL, NIPAL3, NKIRAS1, NLGN4Y, NME4, NME7, NOL4L, NOX4, NOXRED1, NPLOC4, NPRL2, NR2C2, NRBF2, NRCAM, NRN1, NSD2, NSMCE2, NT5C2, NT5DC1, NTF3, NTMT1, NTNG1, NTNG2, NUDT5, NUDT7, NUMA1, NUMBL, NUP155, NUP210, NUP98, NVL, OBSCN, ORAI3, OTUD7B, P3H3, PAICS, PAK2, PALM, PAMR1, PAN3, PANK2, PARG, PARN, PARP16, PARPBP, PAX5, PBX1, PBX4, PCBP3, PCCA, PCDH15, PCDHA1, PCGF3, PCNT, PCNX2, PDCD11, PDE3A, PDGFRB, PDSS1, PELI2, PES1, PEX10, PEX2, PEX6, PEX7, PFKP, PGD, PGM3, PHACTR3, PHLDB3, PHLPP1, PHTF1, PI4K2A, PIBF1, PICK1, PIF1, PIK3R2, PIP4K2B, PIP5K1C, PITPNC1, PITPNM2, PITX2, PKIA, PLA2R1, PLAA, PLCB2, PLCH1, PLD4, PLRG1, PNPLA7, POLD1, POLE, POLG, POLK, POLR3F, POM121, POMGNT1, POU6F2, PPA2, PPIL6, PPM1D, PPP1R12B, PPP1R12C, PPP3CC, PPP6R2, PPRC1, PRDM5, PRICKLE2, PRKAG2, PRKX, PRMT9, PRPF6, PRRT3, PRXL2A, PSD, PSMB10, PTCH1, PTP4A3, PTPN18, PTPN23, PTPRK, PTPRN2, PTPRS, PUM2, PWWP2B, PXDN, PXDNL, PYROXD2, QRICH2, RAB23, RAB36, RABEP1, RABGAP1, RABL2B, RAD50, RAD52, RALGDS, RAMAC, RANGAP1, RAP1GAP2, RARB, RASA3, RASD2, RASGEF1B, RASIP1, RASSF4, RBBP5, RBBP6, RBFOX1, RBM10, RBM19, RBM28, RBMS1, RCAN2, RCOR1, RDX, RECQL, REEP3, REPIN1, RERE, REXO1, RFX2, RFX7, RGL1, RGL2, RGMA, RGS12, RGS3, RHBDL3, RHOJ, RILPL1, RIN2, RINT1, RMND1, RNF152, RNF175, RNF40, RNF41, ROR2, RPP38, RPRD2, RPS6KA4, RPTOR, RSBN1L, RUNDC3B, RYR2, SANBR, SAXO6, SBSPON, SCAPER, SCLY, SCN8A, SCPEP1, SCRN1, SERP2, SETD2, SETD3, SETD6, SFI1, SFXN4, SGPL1, SGSM2, SH3BP4, SH3GL2, SHANK3, SHLD2, SHMT1, SHQ1, SIAH1, SIK1, SIPA1L2, SIRT5, SKAP2, SKIC3, SLC22A15, SLC25A28, SLC25A29, SLC35B3, SLC35F3, SLC38A1, SLC38A6, SLC39A11, SLC39A14, SLC4A5, SLC5A6, SLC6A1, SLC6A11, SLC7A3, SLC7A7, SLC8B1, SLC9A8, SLC9D1, SMARCA1, SMARCA2, SMARCD3, SMC4, SMC6, SMIM14, SMPD3, SNAP25, SNCA, SNED1, SNTG1, SNX7, SOD2, SORCS2, SOS2, SPAG9, SPATA9, SPECC1, SPEF2, SPSB2, SPTBN1, SRCAP, SRCIN1, SRD5A3, SRL, SRPK1, SRSF10, SSBP2, ST20-MTHFS, ST3GAL4, ST6GAL1, ST6GAL2, STAG1, STARD3NL, STAT1, STK32C, STK39, STOX2, STRIP1, STX18, STXBP5L, SUSD4, SV2B, SYN3, SYNCRIP, SYNDIG1, SYNE1, TACC2, TADA2A, TAF12, TAF1A, TAF4, TAFA5, TAMALIN, TANK, TAOK3, TARBP1, TBC1D23, TBC1D24, TBC1D25, TCEA2, TCEAL5, TCERG1L, TCP11L1, TELO2, TENM3, TENT2, TET1, TEX2, TFG, TFR2, THNSL1, TIA1, TLE2, TLE6, TM2D1, TMEFF2, TMEM116, TMEM120B, TMEM144, TMEM163, TMEM176A, TMEM185A, TMEM254, TMEM260, TMLHE, TMSB15B, TMTC3, TMX3, TNFAIP1, TNK2, TNRC18, TNRC6A, TNRC6C, TOGARAM1, TOP6BL, TP53BP2, TPM1, TPST2, TRAPPC10, TRIM2, TRIM36, TRIM66, TRIO, TRMT61B, TRPV1, TSC1, TSC2, TSNARE1, TSPAN4, TSPOAP1, TTC21A, TTC39C, TTC7B, TTC9C, TTLL5, TUBGCP2, TUBGCP4, TXNRD2, TXNRD3, TYK2, TYW1, UAP1, UAP1L1, UBA5, UBAP1, UBAP2, UBE2E2, UBE2G2, UBE2L3, UBE4B, UBP1, UBXN2A, UCKL1, ULK2, UNC13B, UNC5A, UNKL, USP19, USP3, USP34, USP37, USP8, USP9Y, VANGL2, VAT1L, VAV2, VGLL4, VHL, VPS13B, VPS39, VPS45, VPS53, VPS8, VPS9D1, WBP1L, WDR11, WDR19, WDR27, WDR59, WDR97, WHAMM, WIZ, WNK2, WNT3, XPO4, XRN2, XYLT2, ZBTB14, ZBTB18, ZBTB20, ZBTB38, ZBTB4, ZDHHC21, ZFHX2, ZFP41, ZFP90, ZGPAT, ZIC2, ZIC5, ZKSCAN3, ZKSCAN4, ZMYM2, ZMYM3, ZMYM5, ZMYND11, ZMYND8, ZNF133, ZNF177, ZNF185, ZNF19, ZNF212, ZNF219, ZNF226, ZNF235, ZNF236, ZNF239, ZNF285, ZNF329, ZNF334, ZNF33A, ZNF397, ZNF429, ZNF43, ZNF470, ZNF491, ZNF493, ZNF519, ZNF530, ZNF536, ZNF544, ZNF570, ZNF576, ZNF595, ZNF605, ZNF616, ZNF638, ZNF667, ZNF680, ZNF70, ZNF708, ZNF71, ZNF714, ZNF737, ZNF76, ZNF772, ZNF783, ZNG1A, ZNG1B, ZXDC

Column: NIHMS1539056-supplement-2.xlsx-Supplementary_Table_18-Unnamed_1
Caption: genes in 10 out of 114 cases (8.8%) (Fig. 1a; Extended Data Fig. 1; **Supplementary Table 1**)
Genes (408): ABCA8, ABCB8, ABCF2, ACAD10, ACER2, ACRBP, ACYP2, ADAMTS13, ADARB1, AFDN, AIMP1, ALG14, AMMECR1L, AMZ2, ANKIB1, ANKRD10, ANKRD28, ANKS6, AP4B1, APPL2, ARAF, ARAP3, ARHGEF7, ASPSCR1, ATG14, ATN1, ATP10D, ATP13A1, ATP1A2, ATP6V0A1, ATP9A, AUH, AXIN2, BCHE, BCL2L13, BCLAF3, BEND7, BIRC6, BLTP3B, BNIP2, BRD4, C2CD3, C6orf62, CACNG4, CADM1, CARMIL3, CCDC57, CCDC93, CD46, CD47, CECR2, CELF2, CERKL, CFAP44, CHD7, CISD2, CITED1, CLIP1, CLSTN1, CNN3, CNOT10, COA1, COG7, COL4A5, CORO7, CPXM1, CPZ, CRTAC1, CSK, CSNK1A1, CSNK1D, CSNK1G3, CSRP2, CSTF1, CTDSPL2, CTIF, CYFIP2, D2HGDH, DDA1, DDX11, DEAF1, DENND5B, DEPDC1B, DESI2, DHCR24, DHX57, DISP3, DIXDC1, DKKL1, DMWD, DNAJC12, DOCK4, DPP7, DRC4, DYNC2I1, EDEM1, EDF1, EEF1AKMT1, EHMT2, EIF3I, ELAPOR2, ELK4, ELP1, ELP4, ENGASE, ENSA, FAM114A1, FAM149B1, FAM193A, FAM217B, FAM32A, FAP, FARP1, FAXDC2, FBXL4, FBXL7, FHL1, FKTN, FLNB, FMC1-LUC7L2, FMNL2, FNBP1, FRZB, G3BP2, GATAD2B, GCFC2, GCN1, GCNT2, GDAP1, GLI2, GNB1, GNG4, GOLGA4, GOLM2, GPBP1L1, GPC6, GRIN2C, GSE1, GTF2I, GUSB, H6PD, HBS1L, HDHD2, HELZ, HERC1, HIBADH, HMGCL, HNRNPA1L2, HS6ST1, HSD11B2, IBTK, ICE1, IGSF9, IKZF5, IL17RA, IMPA1, INSR, INTS9, INVS, ITGB3BP, ITM2B, IVD, JMJD1C, KCTD7, KCTD9, KDM4B, KIAA1671, KIF3B, KTN1, LETMD1, LHFPL2, LRPPRC, LRRC28, LRRC58, LRRC8B, LYST, MAN2A1, MAP3K4, MAP4K3, MARF1, MAST1, MAST2, MAU2, MBD1, MBD5, MDC1, MFSD8, MICAL1, MINDY2, MINK1, MLLT6, MPND, MPST, MRE11, MRPS14, MSRA, MTBP, MTMR12, MTRFR, MXD4, MYEF2, MYO15A, MYO6, MYT1, NALF1, NCK2, NELFB, NFASC, NFRKB, NICN1, NIPA2, NOXRED1, NPRL2, NR2C2, NRCAM, NSMCE2, NUB1, NUMBL, NUP155, NUP98, NVL, P4HTM, PAIP1, PAK2, PAX5, PBX1, PBX3, PCBP3, PCGF3, PDCD11, PDE8A, PDLIM7, PDSS1, PEPD, PES1, PGD, PHLPP1, PHTF1, PICK1, PIP4K2B, PIP5K1C, PITPNC1, PITX2, PKIA, PKP4, PLAA, POLE, POU6F2, PPHLN1, PPM1D, PPME1, PPP3CC, PPP6R2, PPP6R3, PRDM5, PRKCSH, PRPF6, PRXL2A, PTCH1, PTPN18, PTPRN2, PUM2, RALGDS, RANGAP1, RASGEF1B, RASSF4, RBCK1, RBMS1, REXO1, RGL1, RGL2, RHOT2, RILPL1, RIN2, RINT1, RMC1, RMND1, RNF40, ROR2, RPRD2, RPS6KA4, SANBR, SBSPON, SCP2, SETD2, SETD3, SETD5, SGPL1, SH3GL2, SKAP2, SKIC3, SLC25A29, SLC35C1, SLC35F3, SLC38A1, SLC39A14, SLC4A5, SMARCA1, SMARCA4, SMC4, SMIM45, SNED1, SNX7, SOS2, SPAG9, SRCAP, SRPK1, SRSF10, SSBP1, SSBP2, STARD3NL, STRIP1, STX18, STX1A, STXBP5L, SUGT1, SUN2, SYNCRIP, SYNE1, TAF4, TAFA5, TCP11L1, TECR, TENM3, TET1, TEX2, TFG, TIA1, TLE2, TMEM201, TMSB15B, TNRC6A, TNRC6C, TOGARAM1, TP53BP2, TRAPPC10, TRIM2, TRIM36, TRIO, TSC1, TSPAN4, TTC39C, TTC7B, TTC9C, TTLL5, TUBGCP2, TXNRD3, UAP1, UBAP1, UBE2D4, UBE2E2, UBE2G2, UBE2L3, UBE2V2, UBE4B, UBP1, UBQLN4, UBR4, UBXN6, UCKL1, UNC13A, USP19, USP3, USP34, USP8, UTP14A, VHL, VIRMA, VPS35L, VPS45, VPS53, VPS8, WDFY3, WDR27, XRN2, XYLT2, ZBTB20, ZGPAT, ZMYM2, ZMYM4, ZMYM6, ZMYND11, ZMYND8, ZNF177, ZNF226, ZNF248, ZNF266, ZNF33A, ZNF34, ZNF397, ZNF43, ZNF470, ZNF480, ZNF493, ZNF519, ZNF530, ZNF536, ZNF576, ZNF595, ZNF638, ZNF653, ZNF70, ZNF708, ZNF737, ZNF76, ZNF775, ZNF776, ZNF91
